Paper: PMC6678419
Gene lists read by software from the paper's tables and supplementary files (Rummagene). Names were converted to human gene symbols, whatever the organism studied; row order is not kept.

Column: jcm-08-00970.nxml--Classification
Caption: patients with a high number and/or percentage of AML blasts in the peripheral blood (**Table 2**)  An overview of the mutational landscape of 71 consecutive AML patients. The table presents the main classification and the number of mutations. For each main class the term total group refers to the total number of mutations in this class (first number) together with the number of patients with mutations belonging to this main class (second number). Those mutations that should be included as a part of the prognostic evaluation in routine clinical practice are marked with arrows (↑ increased survival; ↓ decreased survival) [2]NPM1Total groupSignalingFLT3-TKDHRASJAK2KITKRASNRASPTPN11Tumor suppressorsCUX1IKZF1PHF6TP53↓WT1DNA methylationIDH1IDH2KMT2A/MLLTET2
Genes (13): CUX1, HRAS, IDH1, IDH2, IKZF1, JAK2, KIT, KRAS, NRAS, PHF6, PTPN11, TET2, WT1

Column: jcm-08-00970.nxml--Number_with_Mutation
Genes (8): BCORL1, EZH2, KDM6A, NOTCH1, SETBP1, SMC1A, SRSF2, STAG2
